Source: Rummagene, which extracts columns of genes from supplementary tables. Genes are given as human symbols even where the study used another organism, and not in the table's order.

Genes (5): PAX6, TJP1, SOX2, MAP2, GFAP
Column: sciadv.adu2708_sm.pdf-1-Antigen

Paper: PMC12372852
